Paper: PMC5396846
Source: Rummagene, which extracts columns of genes from supplementary tables. Genes are given as human symbols even where the study used another organism, and not in the table's order.

Column: ol-13-01-0167.nxml--Co-genes
Genes (9): CCR1 COL5A1 CTSK CXCL10 C3AR1 COL5A3 COMP TLR2 CXCL8
